Gene lists read by software from the paper's tables and supplementary files (Rummagene). Names were converted to human gene symbols, whatever the organism studied; row order is not kept.

Genes (10): C12orf57, C2, C3, C4A, C5, C6, C7, C9, PLAC8, SUPT20H
Column: Table_1.XLSX-Sheet1-Unnamed_3
Caption: in any long-term sports or dancing in the last 5 years. For details, see **Supplementary Table 1**  Click here for additional data file

Paper: PMC7233279
